Gene lists read by software from the paper's tables and supplementary files (Rummagene). Names were converted to human gene symbols, whatever the organism studied; row order is not kept.

Genes (58): RANBP6, SHARPIN, GAK, C1orf159, TCF19, VSTM1, RBBP9, SSBP4, CHI3L2, VRK1, AKIRIN1, NUP42, DDIT3, BRMS1L, TNFRSF14, SSR2, NUP153, SNX3, ING1, TUFT1, SLC26A7, UBR5, RGS12, CHPF, ATP13A1, ELP3, SMARCE1, LIPT1, ZNF514, IFRD1, FCGR2A, CD19, PLVAP, PIK3R6, HPSE, ANXA11, PEX3, ARHGAP19, ARID5B, MSRA, S100A9, EMC7, ZC3H12B, TUBB1, TTC39B, DCP1B, ANKRD10, ACE, NDC80, METTL9, LSM8, KIR3DL3, VPS4A, RNF130, P2RX7, RFTN1, SLC45A3, TRAP1
Column: mmc4.xlsx-Module_gene_list-V77

Genes (59): HERPUD2, TMCO1, AGPAT3, PCNA, ATM, CAAP1, SLC39A3, RBL2, METTL5, AP2A1, SPC24, CMTM4, SMG5, AXIN1, LDLRAD4, C9orf85, NPAS3, NXNL1, LAMP2, ZNF573, ZNF213, USF2, GSTO1, TNFRSF6B, SSB, RAPGEF6, AP1B1, SART1, CD3D, MPHOSPH8, MCRS1, ASIC1, BHLHE40, SPG7, NSL1, NIBAN1, BMS1, UBE2F, DDX19B, GNG11, GPR35, BRI3, UBAC2, CHI3L1, SLC24A1, COPS3, FAM174A, PILRA, CDC6, TNK2, RAB24, EHMT2, MTHFR, RDH11, MYO5A, PPM1H, MCEE, MGAT3, RNASEH2B
Column: mmc4.xlsx-Module_gene_list-V78

Genes (59): RLF, CDC7, NFE2, LRR1, FCRL3, GRB2, SLC35A2, PTPN6, TULP2, GNG5, UTP15, WDR45, WDR45B, SERBP1, GFOD1, RPP25L, NBR1, PDE5A, ISCA2, CLTCL1, YIPF3, SLAMF8, RORA, NOP2, TRABD, CTR9, CA5A, TEP1, UBE2K, TCF7, ZNF502, PPIE, MXD3, LARP1B, LONP1, PCED1B, SUSD6, CEBPG, MSRB1, NDUFS4, AKAP8L, CHCHD7, CYP4F2, NFAM1, TMEM115, TACR3, KCTD5, PARP2, RPS6KA4, SLC16A11, CSNK1A1, RNF141, FAM234B, SND1, CD3E, TSR1, KCNH8, SPC25, GRINA
Column: mmc4.xlsx-Module_gene_list-V79

Genes (52): GNL2, CDC20, SENP2, SH3BGRL2, NUSAP1, SAXO6, ACTR2, NECAP2, RCC2, ISY1, ARL5A, MBNL3, BTK, TRIP6, DNTT, NARF, EIF3E, POLR2E, VPS28, CCDC47, CHAC2, ZNF175, ANKRD28, ANK2, SUPT4H1, TNS3, GPANK1, ZHX1, DNAJA3, TRMU, PRPF38B, ZNF280D, CDIP1, TRIM37, KBTBD4, PIP4P2, MICAL1, RIPOR2, QSOX1, RBBP7, ZNHIT6, KLF6, SERPINB6, CYP4F3, ATP13A3, RAPGEF1, CR2, TIPRL, ZNF585A, TEPSIN, SLC1A3, TSC1
Column: mmc4.xlsx-Module_gene_list-V80

Genes (57): CCNC, PHPT1, CBLL1, IFTAP, WDR55, FUNDC1, PSTPIP1, MAP3K5, IQCC, ITGAE, SREK1, IL13RA2, PROSER1, MZF1, DOCK2, ZFAND6, TPGS2, USB1, MRPS27, HNMT, BCL9L, CDK1, COL4A3, NFE2L1, TNFSF13, B3GNT5, PPIL3, RHOT1, RACGAP1, MS4A6A, GBF1, FCGRT, OSBPL7, ASB3, CYP2R1, PDGFC, RNF115, SORBS3, CD3G, PYCARD, DNAAF3, PRMT7, SEC61A1, BMP6, METTL26, KIF21A, CFAP46, NPSR1, TMEM156, MAP4K5, MED1, UBA7, TLR9, IFT46, CXorf38, TRAK2, HLA-DQA1
Column: mmc4.xlsx-Module_gene_list-V81

Genes (53): FCGRT, SCRN2, CLIC1, ORC6, TNFRSF11A, ASPM, GCA, NAB1, IMPG2, VPS37A, THBS3, MAP6D1, VPS39, CRYZ, SAFB2, PABPN1, PXMP2, BTBD1, ATP6V0C, PEAK3, HYLS1, RBM12, TIAL1, CCT3, TNRC6B, SALL2, MTPAP, ABCG1, RAB31, ZNF564, AFG3L2, RMI2, MICU2, PHTF2, PPP1R15A, SIL1, ZNF124, STK39, PQBP1, RAF1, LRRC8D, IDH3G, PIDD1, ZNF281, RAB28, DPH7, EIF3K, PABPC1, ERAL1, UQCRH, ICOSLG, EBPL, PHF20
Column: mmc4.xlsx-Module_gene_list-V82

Genes (47): RUVBL1, EP400, IKBKB, TRIM28, ALS2CL, ACADS, AGAP2, ISCA1, BCAR3, MOSPD3, PIGM, CASP4, PAQR3, KIAA0319, ATP1B3, OSGEPL1, THAP11, CYP4F3, NDUFB10, STARD7, HSP90AA1, LMAN1, GLIPR1, TLR7, CD1D, ASAP2, EXOSC10, POR, TSFM, SYMPK, TRMT61A, REEP5, LRRC19, YIPF5, SENP6, WDFY1, SLC35D2, ANAPC16, ERCC6L, GSK3B, ZNF593, PSPC1, ROPN1L, FCN1, RAB27A, RIPK1, NACA2
Column: mmc4.xlsx-Module_gene_list-V83

Genes (52): ZNF180, KNTC1, OFD1, TFEC, GIN1, HLTF, UXT, ZNF419, C18orf54, ZNF605, EXOSC7, VAMP3, ZDHHC1, ZFYVE26, LRPAP1, WDR12, GPR45, SSR4, SLC61A1, ZNF649, CSF2RA, TMEFF2, PCBP2, TOM1, IMP3, IL12A, MRTO4, NPAT, VAV3, MAP2K3, LTB4R, DDIT4, NEK7, RPP38, CRISPLD2, MMRN1, DBP, ZNF646, FSAF1, GRSF1, APEX2, MFSD1, PTPN11, ZNF669, COX5B, TMLHE, TUBGCP4, NFYC, ZNF274, ALDH16A1, CSRP1, RPL32
Column: mmc4.xlsx-Module_gene_list-V84

Genes (50): CYBA, TSSC4, CKS1B, ENTR1, CORO1C, WEE1, SLC35B2, ITM2C, TMEM9, SLC24A4, FEZ1, CX3CR1, CA5B, CLEC12B, BAP1, NBPF1, FUOM, ISOC1, ARL6IP4, SEC23B, CENPL, DIPK1B, DOK3, BTN3A3, VHL, ZNF672, TSPYL5, MKKS, NKAPD1, TIMCC, RHOF, FBXO30, SACK1D, GIGYF2, VNN2, STMN1, PHF3, PTGES3, CNST, LEMD3, DCLRE1C, FAM184A, SLC25A25, STX3, TENT4A, COPB2, SYTL1, RAD17, WDR83, KBTBD6
Column: mmc4.xlsx-Module_gene_list-V85

Genes (49): SLC25A3, SAT2, TFB2M, PTPN9, IRF2, BUB3, FOSL2, EIF4B, CDKAL1, PEX5, SLC12A2, ARL6IP5, PPP4R2, PRIM1, CAPN5, GLRX, CDIN1, ZFC3H1, YWHAZ, IGSF6, SMDT1, GIMAP8, EP300, H2AC11, CPD, PTPN23, CRISP3, TP53I13, PRR4, ZFAND2B, BOLA2, ZNF512B, FAM24B, TERF1, TEF, PCDH10, FLOT2, SCOC, TUBG1, CRELD1, PTGIR, SLC43A3, LRPPRC, CUEDC1, EFHC1, SAC3D1, PRKX, SLF2, CDK5
Column: mmc4.xlsx-Module_gene_list-V86

Genes (52): CD1C, NEUROG3, MAPK1, MICU1, H2AZ1, THUMPD1, MRPL1, BAIAP2L2, IL7, ZNF644, RAD54L, ZNF438, ZNF600, MS4A6A, VKORC1L1, ARF3, SPRR1A, ISCU, NIPSNAP3A, TRAPPC6B, DPF2, CSNK2A1, TAGAP, SDHAF3, WDR36, BARD1, TLR5, YEATS2, ZNF317, CRK, ATRAID, ELOVL3, RANBP1, MANEA, CTSK, FAM43A, MRPS7, MSTO1, CERS6, MCM7, UBIAD1, NSMCE2, CTCF, BTC, XRCC3, DTL, ZFP64, QTRT1, RIN1, UBA1, SH3BP4, FGD3
Column: mmc4.xlsx-Module_gene_list-V87

Genes (50): ICA1, TNPO2, MINK1, SERPINF1, MCPH1, COX11, WFS1, ADGRV1, NBEAL2, STX2, PRDM1, SRSF5, TMLHE, GMEB2, RNF103, MRPS35, RTN1, STK16, CAMSAP2, PRPF19, NTRK1, FANCI, ZBED1, P2RY2, MMP25, H4C15, HNRNPAB, ZNF559, CRELD1, CD164, PPIB, EZR, YTHDF2, FOXJ3, CNEP1R1, MYO9A, SLC35F6, FTSJ1, MIA3, ARV1, DIPK1B, BCLAF3, TMEM230, ALG12, PKD2, PSMB3, ZBTB34, PRKACB, UBE2V1, TLE4
Column: mmc4.xlsx-Module_gene_list-V88

Genes (42): GOLGA7, SLC40A1, RABL3, GPATCH4, GCHFR, PHF5A, PSMB1, PSMA5, ADAM15, ADGRE2, KRTCAP2, NQO2, FBXO46, DCHS1, PREPL, RSAD1, NUBP1, KCTD9, DPH2, ILF2, GTF2E1, CNOT2, RAB18, ARL6IP4, SSR2, IL2RG, CCDC136, SLC52A2, TMOD4, HELLS, COPS7A, BCL7C, PHC2, CCDC150, RHEB, ARFGAP3, AGTR1, TRIM46, SLC25A42, MEFV, BCS1L, BBX
Column: mmc4.xlsx-Module_gene_list-V89

Genes (41): VAMP8, USP15, CKS2, WIPF2, IREB2, CREB5, GATM, POLE, PPA1, IQGAP2, RDH16, VWA5A, TMED4, ACAA1, GAS2L1, HMCES, CHTF8, SCAF4, TMEM131L, MDC1, CORO7, SCLY, FOCAD, NEFH, ANAPC1, SLC16A3, CD19, PSMA2, TOP3B, WAC, BIRC6, VTI1B, RPF2, RNF144A, RASSF4, TANK, DPM1, TMEM207, AK5, RBBP8, LMOD3
Column: mmc4.xlsx-Module_gene_list-V90

Genes (43): SULT1A3, IL1RN, ZNF529, LY96, HDDC2, TROAP, GRN, CFAP45, CCL28, MCM6, NMRAL1, CCR2, CFAP298, DNAJC14, ANO10, PREX1, MRPL43, PYCARD, MTPN, ZDHHC20, WHR1, COX5A, METTL21A, PTTG1, UBE2H, NOL7, CYTH4, TIMM8A, EI24, SON, AKNA, UST, CHST12, RIC8A, EVI5, UPK3B, EEF1A1, HNRNPH1, TUT1, NFXL1, ARHGAP42, AKR7A2, ATAD1
Column: mmc4.xlsx-Module_gene_list-V91

Genes (47): RNF138, CD72, MIIP, GPS2, BCLAF1, ZNF800, MRPL24, SWAP70, SLC25A5, BLVRB, FAF2, ABRAXAS1, MACO1, BRI3BP, SLC22A5, SLC35A2, SLC31A2, ANKRD49, RPUSD4, CCZ1, UHRF1, PTPRE, GNPNAT1, RBM42, UAP1, AZIN1, ASIC1, CSGALNACT2, C1QTNF6, SH2B1, IMPA2, SPOUT1, LYRM1, KNTC1, PCBP4, DMAP1, TP53RK, DDX17, PPFIA4, KBTBD2, PEX19, IGFLR1, ZNF667, UBR7, LRRC57, INTS3, ZNF235
Column: mmc4.xlsx-Module_gene_list-V92

Genes (44): PSMC3, FOLR3, GPRASP2, TSHZ1, GH1, ZNF18, TUBA1C, PIP5K1C, TARS1, CRK, RARA, PPP2R3A, ERP44, TAMALIN, UGT2A3, DDIAS, SEC24C, NDRG2, SKP2, RIOK3, SUB1, CCDC191, NANS, ZNF671, TRUB2, CCDC167, FEN1, DCAF10, SMYD2, DCAF11, TAFA1, ITGAX, TSLIG2, SIGLEC9, RPL37, APAF1, MED13, HMG20A, BUD23, CCAR2, MAP4K4, PAK2, NXPE3, CASP3
Column: mmc4.xlsx-Module_gene_list-V93

Genes (43): APH1B, CHAMP1, ADGRD1, POP1, MINPP1, OR11A1, TMEM134, COQ7, DYNC1I2, PERP, MS4A6A, MAPKAPK2, CELF6, AZU1, DPAGT1, GALNT1, HERC1, NFATC3, PSMC2, CXCL16, ATRN, SERPINA1, PIMREG, SETD3, CTSF, TACC3, FOXO3, TIMP1, C2CD2L, CDK9, RLIG1, KDM2A, MEF2A, CLK1, SLC25A14, PCBD1, CALN1, LDB1, CCDC97, ZNF526, METAP1, AASDHPPT, USP5
Column: mmc4.xlsx-Module_gene_list-V94

Genes (43): S100A4, LTBR, CDK1, SAR1A, ZNF76, TSC22D3, DBF4, AQP3, SLC37A1, ZNF486, TMEM106C, SOAT1, WDR73, MTAP, NOTCH4, NCLN, PIGP, OMG, MAP4K2, EVA1B, UTP14A, HDHD2, RALB, DNAJC5, FYB1, LMTK1, PTER, TRNT1, PAOX, UBE2I, TNPO1, TLR10, BCL7B, CSF3R, IL13RA1, FOXO1, NT5C, POGLUT3, VWA7, ADI1, PIGQ, HELLS, RER1
Column: mmc4.xlsx-Module_gene_list-V95

Genes (40): FGL2, PYCR2, RAD51, SDF2L1, ZNF25, VPS37B, CCL7, SLC29A2, EIPR1, RCC1L, POLR2G, UBE2D2, ETV6, TPST1, CLNS1A, PLCXD1, PRPF4, ADRA2A, SH2B2, S100A10, RRN3, CD93, AARS2, HMOX2, PRPF3, GNG7, TBC1D22B, UBAP2L, IFT172, BIN3, SLC9A6, SDE2, MMADHC, CD300C, PKD1L2, FAM174C, NUP50, CSMD1, EXOSC9, RNF24
Column: mmc4.xlsx-Module_gene_list-V96

Genes (40): BCKDHA, CPSF1, GINS3, EBAG9, SH3PXD2A, GLI4, APMAP, TNFAIP2, RIN2, MRPL12, LAT, CDC45, GPI, TRPC7, ZNF366, DOP1B, NAGK, LYAR, RPL15, KLF11, HENMT1, CELF2, DISP1, RPRD2, CHCHD1, CXCL14, FUBP3, CHTOP, CEP131, PA2G4, MDH1, PNMA6A, CDKN2C, NRIP3, PTTG1IP, CYP4V2, RETSAT, KSR2, PRDM2, DEGS1
Column: mmc4.xlsx-Module_gene_list-V97

Genes (36): MXD4, CHD1L, CDK11A, PIGV, ARFGEF2, DEDD, KIF20B, ZPR1, KIAA0513, USP1, MTFR1L, IL10RB, TSPO, ZNF324B, YTHDC2, ABITRAM, CD14, POLA2, SNRPC, TSPYL2, CCR6, DDX27, DUSP18, RARRES2, PGAM5, MYL12A, DCTN3, MTHFSD, PLAA, ADGRE1, RINT1, ELSPBP1, SSR2, BTRC, ESYT1, USP39
Column: mmc4.xlsx-Module_gene_list-V98

Genes (38): GABRA5, PLXNA1, EBP, TMCC3, EXOSC1, TGDS, RFX2, ATP5ME, CCZ1, VAV1, COPE, KIF20A, CRADD, HDHD3, TPR, GALNT11, POLA2, DSTYK, WNT10B, WWP1, RBM12, ZNF551, RRP9, VANGL1, INO80, LY86, RFNG, EIF1AX, RAD1, ITGAM, GTSF1, KDM4B, TMX2, ADSS2, RNASEL, CAPN3, SDHC, TRIM47
Column: mmc4.xlsx-Module_gene_list-V99

Genes (38): ASPSCR1, SLC25A15, C19orf44, KLC1, EXOSC10, LAT2, MKI67, ZNF517, ZNF337, NME8, EDF1, PLP1, ZC2HC1A, PLXNB2, UBE2D4, UGGT1, ADGRF3, BRK1, NUP107, PPP1R3B, COQ3, SIRPB1, MTFMT, HLA-C, ARHGEF10L, NDUFS6, HOXA7, JOSD1, ZC3H8, SDF2, MVD, CAMLG, OSBPL8, ZBTB20, MED10, CLIP4, ZNF467, SLC26A2
Column: mmc4.xlsx-Module_gene_list-V100

Genes (33): PLEKHA5, FLOT1, VIRMA, SLC39A7, NDUFA13, MRPL51, CD79B, ALOX5AP, SPATA7, TMEM60, ME3, ETFRF1, ZNF207, ALYREF, PPP2R3B, HNRNPF, EXTL3, MACF1, KIF4A, LMNTD2, SLC25A40, NFX1, MAGEF1, ASCC3, CNIH2, OSCAR, SNX1, TGFBR1, ZNF2, SORT1, EIF3L, STIL, POLA1
Column: mmc4.xlsx-Module_gene_list-V101

Genes (34): GNAI2, CEP83, NUDT3, CDK2, TGFB3, ACSL4, MGAM, MAN2A1, MAD2L1, VMA22, AIF1, CLCA4, HEATR5B, IL1RAP, ZNF136, NDUFA12, UCKL1, UBAP2, DIP2B, FN3KRP, BCL2L12, GBGT1, VAMP4, SPRYD4, KLHDC1, DEK, ZDHHC6, INTS6, ZBTB22, COL6A2, LILRB3, PPP3CA, DENND4A, STAMBPL1
Column: mmc4.xlsx-Module_gene_list-V102

Genes (32): C10orf88, LMTK2, CALM3, DHX33, MED7, ADORA2A, KIFBP, CENPB, BTK, CNN2, AKR1B1, RAB38, STRIP1, THEM4, DCANP1, CD79A, PIGO, LILRB2, WDR97, NWD2, ITPRID2, DHFR, YES1, HCFC2, ZFAND2A, GPD1L, DHRS13, ZSCAN25, CCNE1, FCGR2B, DUT, TMEM9B
Column: mmc4.xlsx-Module_gene_list-V103

Genes (32): ANKMY1, ALG5, CEACAM1, TRIB3, APOBEC3F, TIMM8B, CNR1, ZNF621, RARS1, KIF1B, NCF2, GSDME, RFC1, CLRN1, IFNAR1, OTUB1, TNPO3, HEMK1, SAPCD2, RGS18, CNTRL, P4HTM, RASSF3, SNRPA, BCL11A, LILRB1, LPCAT4, BIRC5, PPP2R5C, DUSP1, PLEKHM2, ARHGEF18
Column: mmc4.xlsx-Module_gene_list-V104

Genes (29): CEP55, CLEC7A, WDR86, UBR2, PELO, KRTAP10-2, SPPL3, E2F3, LSP1, PSMD8, ECD, EPHA3, KMT5C, GNE, AHNAK, ZKSCAN2, DMRT1, ACAT2, NCF1, EXOC6, LONP2, MAP3K20, SNTA1, MOB4, EIF4A2, CEACAM6, MED30, HPF1, VPS25
Column: mmc4.xlsx-Module_gene_list-V105

Genes (28): TCEAL1, HDAC1, ZNF432, UBE2E1, MYCL, NOC4L, RWDD3, CCNE2, ARMC5, SAMD10, ASPNAT, FBXO38, NDUFAF6, PLEKHG1, XXYLT1, CD63, BCOR, TTF2, MRPL39, HIKESHI, RRM2, CYBRD1, CDKN2D, SLC30A10, TACSTD2, RNF20, HAPSTR1, FOXRED1
Column: mmc4.xlsx-Module_gene_list-V106

Genes (31): TBC1D15, CHAF1B, TMIGD2, DNHD1, CCR1, ESD, ITFG2, ARID3A, COMMD9, CTNS, IL1RAP, SPC25, AP4B1, BMX, TIGAR, STOML2, PISD, CRTAM, TBC1D31, LYN, GFM1, SNX5, NDUFS3, KPNA4, SGCE, CLPTM1L, MAPK1IP1L, KDELR2, WNT7A, HOXD3, EXO1
Column: mmc4.xlsx-Module_gene_list-V107

Genes (28): FAIM, TTC5, BTLA, PLXDC2, CAP1, PRC1, ANKRD33, TRIM3, ZNF512, PCMT1, GTF3C5, RNF25, ZBTB18, ATP2A2, CDK14, CD302, OSTC, MYDGF, PBX3, RCOR3, PSMA4, TMEM160, MRPS28, TIMELESS, VPS54, ZNF626, SKIC2, LRRC47
Column: mmc4.xlsx-Module_gene_list-V108

Genes (29): CHRNB4, SLC35F2, SYPL1, ATG4C, COG6, RPS19BP1, ZNF217, TOR1A, GRPEL1, ARPC3, HMGB2, CRYZL1, VAMP2, RMDN3, DIP2C, FAM217B, RNF130, JDP2, PMPCB, SPEG, EFCAB14, MTFR1, G0S2, CYGB, TIMM29, PTAFR, PRIMPOL, USP37, RDH10
Column: mmc4.xlsx-Module_gene_list-V109

Genes (24): HAUS4, AACS, IQGAP1, MVP, PRKAA1, SKIC8, PDSS2, KRT86, ADAT2, PAICS, TCF12, ARF4, MRPL58, ZFP3, JAM3, PSMB4, SACK1D, YTHDF3, HCK, PCDHB10, TBCE, HROB, BCORL1, FASTKD4
Column: mmc4.xlsx-Module_gene_list-V110

Genes (27): SRSF3, UBE2G2, VNN2, ZNF142, TSC22D2, ARL13B, PCYT2, TMEM167B, RPL39L, DNA2, MRGBP, RAB3IP, ARPC5L, USO1, TMX4, S100A11, TNS3, STAB1, GLA, HSPD1, GLE1, COQ8B, KPNA2, RNF6, SMYD5, LARGE1, PCDHB16
Column: mmc4.xlsx-Module_gene_list-V111

Genes (27): VNN1, RRP7A, ERN1, P4HTM, CCNA2, KLHL12, CHMP2A, CLCC1, PCDHB15, RPP40, CEACAM8, P2RY13, TUBGCP5, BAZ1B, COP1, SLC31A1, ATG101, PDE6C, PGBD2, ILK, XYLT2, CD55, PFN1, SGSH, ZFPL1, MCUB, ZBTB49
Column: mmc4.xlsx-Module_gene_list-V112

Genes (27): NPR2, B4GALT5, PITPNB, CSNK1D, ELMO1, RFWD3, HSPA9, NEK2, PIGF, TMEM186, PJA2, IGFBP7, CANX, ZNF623, NEDD1, RAP2C, DAAM1, PLXDC2, MRM2, METTL18, ECT2, PCDHB14, PACS2, NDUFAF5, FCER1G, NR3C2, DYNC2I2
Column: mmc4.xlsx-Module_gene_list-V113

Genes (27): MAN2B2, HNRNPD, DONSON, BLVRB, CADM2, PSMD7, ATP2A2, PRKCB, FAM53A, OSGEP, THAP1, ADAM18, FAM219A, MINDY3, BPTF, MRPS34, SPIN3, ADAM19, PPP1R12A, VNN2, AVL9, SPI1, ZNF26, PNKD, GIMAP6, FERD3L, TIPIN
Column: mmc4.xlsx-Module_gene_list-V114

Genes (24): MAGED1, GPR85, PDHA1, CMTM3, DENND10, SFXN4, CYP1B1, ZNF557, DGAT2, SMS, CDKN3, XRCC6, SPON1, IGF2R, BAG4, KTI12, NGLY1, HNMT, GALNT6, CYB561D2, CTSH, DDR1, RECQL5, MOAP1
Column: mmc4.xlsx-Module_gene_list-V115

Genes (25): ZFY, NLRP3, SLC30A9, ESS2, STK32B, MRPS17, EML1, WDFY3, SNX17, HOXB1, COPS7B, MRPS6, ZNF491, NUF2, DDX47, MLX, MRPL19, PHF2, ISG20L2, VIM, URM1, SLC6A15, DCXR, GPR160, VRK2
Column: mmc4.xlsx-Module_gene_list-V116

Genes (24): WDR27, EIF3D, CDCA2, HNRNPH3, SLC39A1, CHEK1, BTF3L4, NFKBIB, SKIC3, MITD1, DNAJC8, SLC2A9, GPR87, SPHK2, KNSTRN, HAUS1, RPS6KL1, CERS4, FXR1, HEATR1, CSF1R, SOD2, TBL1X, SERPINB8
Column: mmc4.xlsx-Module_gene_list-V117

Genes (22): CDCA3, SLC30A5, MEF2C, ALG13, UBE4B, RBM26, CSNK1D, DYDC2, SLC9A8, NLGN1, TRAPPC2, ZNF770, CCDC92, TFAM, GINM1, ZRSR2, RAE1, TEX264, COPB1, CD86, AP2A2, GCA
Column: mmc4.xlsx-Module_gene_list-V118

Genes (23): RELCH, MRRF, SLC13A1, CDC42SE2, SCPEP1, PLIN2, PDIA4, TKFC, NFIL3, FAM32A, ALKBH7, SKA3, GGA3, SLC44A2, NDUFV1, ANKS1A, ZNF74, ROMO1, DNAAF2, DTYMK, FCN1, CORO2A, HNRNPR
Column: mmc4.xlsx-Module_gene_list-V119

Genes (24): CCNK, ADAP2, ATOSB, TRIT1, LY96, SMARCD2, UBE2I, CELSR1, AURKA, GART, U2AF1, SNRPG, TMEM101, LOXL3, KREMEN2, CEP164, ADISSP, ABCD3, SUV39H2, ZNF746, LEO1, NOSIP, ADGRG3, TMEM69
Column: mmc4.xlsx-Module_gene_list-V120

Genes (23): FAM199X, GNPTG, SIRPB2, AURKB, TAF4, BUB1, USP3, TMEM147, MAPK9, DCK, CDA, SCARB1, KCTD18, RRM2B, EEF1E1, S100A9, OR1E1, ADRA1A, IGFBP4, PDIA6, ELP5, ZNF654, BTK
Column: mmc4.xlsx-Module_gene_list-V121

Genes (23): CKAP5, MPZL2, CDCA5, TFEC, CD72, HLA-F, SDAD1, MDGA1, CCPG1, TAF1, GABRB1, ZNF787, TRMT2A, HACD2, TPRKB, IDH3A, SHISA5, PTPN2, S100A8, PPP1CC, TIMM10B, BACC1, ZNF777
Column: mmc4.xlsx-Module_gene_list-V122

Genes (21): BID, CDCA8, PNISR, RPP21, SMIM19, ZUP1, ELMOD2, TXNDC17, C8orf33, RNASEH1, ATP6V1G1, RFNG, AKAP13, RAD54B, CDC25C, CD180, DIS3L2, PRDM4, MKNK1, CST3, CALML4
Column: mmc4.xlsx-Module_gene_list-V123

Genes (23): ADAM28, KIAA0513, NELFCD, CDC25A, BCAP29, ATP5MG, PCNA, KDSR, ABHD14A, BIRC2, MRPL18, RFC2, SLC30A1, TRAPPC4, ALDH1A1, CRTC1, IL17RA, TNFRSF4, PLEKHO2, CAMK2G, MRPL3, EEIG2, AFF4
Column: mmc4.xlsx-Module_gene_list-V124

Genes (23): ATN1, CCDC120, EPB41L3, PRDX4, MAG, CAB39, EMC4, NCAPH, UQCRB, EIF3M, NUTF2, KLC1, MCM10, TSPYL1, PDLIM7, PDS5A, CXADR, TMEM106C, ACAP2, GNL3, ARL8B, PPP1R21, PRKAR2B
Column: mmc4.xlsx-Module_gene_list-V125

Genes (21): NFX1, PTPRC, MND1, ANKRD16, CLEC4A, SUSD3, SGO2, FAM222B, TREM1, MTMR11, PSMA1, IFNAR2, ATP6V0A2, MOCS2, PLAAT3, CHLSN, PRSS36, WASHC3, ACSL1, TEX29, TAAR2
Column: mmc4.xlsx-Module_gene_list-V126

Genes (24): MCTP1, AZI2, TOMM40, STIP1, ANLN, CHCHD10, CSTA, TTI1, IKZF1, CYBC1, RTN1, SEC23IP, PDHB, GLG1, BCO2, PPCS, NEMF, OR10G3, HOXA6, ZNF331, HHLA2, RASA3, LZTS2, CBL
Column: mmc4.xlsx-Module_gene_list-V127

Genes (24): CCZ1B, MANEA, DTX1, IFT27, TRIOBP, KIF18A, GAS2L1, RPH3AL, DHDDS, GPHN, NDUFA10, PLXNC1, AHCY, ASXL1, ZNF12, MOS, TMA7, SLC17A6, PPT1, NLRP3, NCAPG, PCGF6, RXRA, S1PR4
Column: mmc4.xlsx-Module_gene_list-V128

Genes (18): WDR25, TELO2, ARHGAP9, SETD1A, CS, TMEM255B, ASGR1, SACK1F, ABL1, COX17, NLRP3, SLC36A4, MRPL16, KIF18B, LAGE3, TMEM135, SLC12A6, CNTNAP3
Column: mmc4.xlsx-Module_gene_list-V129

Genes (21): SRPRA, ASGR2, DHRS12, DCUN1D2, ADAP2, SLC6A16, MCM6, PGLYRP1, C5orf22, MOB4, MIER1, MACROH2A1, TRAPPC6A, DDB1, UCHL3, CEP250, CRISPLD2, ICMT, AP1AR, TUBA3E, SF3B1
Column: mmc4.xlsx-Module_gene_list-V130

Genes (21): HLA-DOA, REXO1, COG3, GRN, ADCY10, RNF113A, CD69, ATP6V1E2, TM9SF2, PRDM8, MRPS5, KYAT3, MRS2, MTX2, FES, AMPH, LMBR1, ERCC2, GLT1D1, RANBP1, MCM5
Column: mmc4.xlsx-Module_gene_list-V131

Genes (21): MCM4, CEBPD, EXOSC8, SPAG9, CDC42BPB, RAP1B, GPR137, HCK, KCTD6, NPDC1, ADO, DPYD, TBC1D22A, SIN3A, TMEM185B, LSM14A, PGRMC2, LGALS2, NIPSNAP2, FGD4, HLA-DOB
Column: mmc4.xlsx-Module_gene_list-V132

Genes (23): CIPC, TERF2, KIF18B, ACOT11, BAHD1, CYFIP2, COQ4, RNF135, MRPL21, ZSWIM6, MCM2, BRD3, UQCRC1, SLC22A4, ARID5A, PXYLP1, KDM5B, HLA-DPA1, PRAM1, RBBP5, POLR2B, PMVK, PDP1
Column: mmc4.xlsx-Module_gene_list-V133

Genes (20): KIF15, MEX3A, PGD, RBPJ, KNL1, ICAM3, POLR2H, TRAF3IP3, SHTN1, PRKCSH, HINFP, ECE2, PPA2, CAT, CLEC9A, ZNF263, PPM1B, GXYLT1, ABCA8, TMEM87A
Column: mmc4.xlsx-Module_gene_list-V134

Genes (21): RBM3, CDA, GMFG, C2CD4C, PBK, CD52, RBPJ, CCT8, NAA20, CLC, USP35, ATP6V1H, HJURP, COQ2, NSA2, SNX19, NSL1, FAAH2, NOP16, SF3B2, SCAMP3
Column: mmc4.xlsx-Module_gene_list-V135

Genes (20): UQCR10, B3GAT3, CIAO3, DFFB, AGK, ERLEC1, COPS4, OSCAR, AFTPH, SELPLG, GXYLT2, WDR18, OR2J2, NAA10, NDRG1, POLR2D, SGK1, CD300LF, TRIP13, ING2
Column: mmc4.xlsx-Module_gene_list-V136

Genes (19): VOPP1, LMO2, FNTB, ATPAF1, UNG, STEEP1, E2F7, GINS2, GGCT, CCT2, CFP, CHL1, BLOC1S5, MANBAL, SNIP1, ZNF202, DYM, LENG1, SPECC1L
Column: mmc4.xlsx-Module_gene_list-V137

Genes (19): ROCK2, MRPS12, MIER2, ZNHIT3, TMEM156, RAB3D, ARHGAP15, ZNF875, MON2, CCNB2, GAB1, DHFR2, IL1RN, ZNF791, SRGN, TFCP2, PARK7, ALDH2, LSG1
Column: mmc4.xlsx-Module_gene_list-V138

Genes (17): C12orf43, FGL2, TIMP2, RC3H2, TRNAU1AP, IL13RA1, TM6SF1, FAM76A, STS, CCNB1, CNDP2, NOP10, DYNC2I1, ETFB, HSD17B4, SLC5A7, CSRNP2
Column: mmc4.xlsx-Module_gene_list-V139

Genes (17): GINS1, C1orf122, MRPS33, E2F2, UBE2Z, BNIP2, ID2, FAM43A, CLEC4E, MTG1, LCLAT1, CPOX, NCF2, PRORP, PUS3, P2RX5, FBXO43
Column: mmc4.xlsx-Module_gene_list-V140

Genes (16): GPATCH2, TM2D3, KLHL8, FAM120B, OR2W1, DNAAF10, NOP56, CLP1, PICALM, CCDC127, CTSH, MED6, C1QTNF6, TCEAL8, RFC4, RNASEH2A
Column: mmc4.xlsx-Module_gene_list-V141

Genes (16): HELZ, NDUFS7, TNFRSF10B, COG7, GINS4, ATG14, GTF2F2, CYFIP1, CTNNB1, ANXA1, SLC22A15, CFL1, ADGRL3, E2F8, AP4E1, CLASRP
Column: mmc4.xlsx-Module_gene_list-V142

Genes (18): PSIP1, OXSR1, BASP1, NPL, OSTF1, NCOA5, DPP3, PLP2, BTG1, SEC22A, KIR2DS3, MPEG1, ADGRL2, TUBG1, SF3B5, UBP1, NOC4L, MRPL32
Column: mmc4.xlsx-Module_gene_list-V143

Genes (17): MPPED2, KNCN, TIPIN, RAD54L, DPH3, RCAN1, TTC33, HLA-DRA, RDH14, PTK2, CD48, PLAUR, STK4, MED11, MRPS10, RUVBL2, GRAMD2B
Column: mmc4.xlsx-Module_gene_list-V144

Genes (17): SYK, AIP, R3HCC1, CENPU, AAR2, CMAS, KIF20B, RNF114, SCYL2, FRMD4B, CHURC1, DCTPP1, SVIL, GON7, IGSF6, PLEKHA7, LRP1B
Column: mmc4.xlsx-Module_gene_list-V145

Genes (16): LCN2, MED28, CALM1, SLC25A46, SYT8, NLRP12, ZNF658, FH, MPHOSPH6, EFHD2, TMBIM1, VPS4B, UBE2C, CXCR5, IL4, API5
Column: mmc4.xlsx-Module_gene_list-V146

Genes (17): SYTL3, BPI, RNF166, ABCB4, ICAM2, PRPSAP2, NAA38, VEZT, GABRE, BRIX1, MEGF9, HMOX1, PTRH2, MYL6, GTF2A2, PLCB3, TKT
Column: mmc4.xlsx-Module_gene_list-V147

Genes (15): GTPBP8, FCRL1, MRPS11, APOBR, CD93, JPT1, PSENEN, MSH2, PTEN, CFDP1, IRF7, SNX2, ZNF654, KCNAB2, FASN
Column: mmc4.xlsx-Module_gene_list-V148

Genes (16): SH3BP5L, MEGF9, F13A1, LIAS, CYLD, PEX2, NUDT9, FCRL2, HSD17B10, ZNF408, OSBPL3, HIF1AN, FERMT3, BRI3BP, ZNF470, TRAPPC3
Column: mmc4.xlsx-Module_gene_list-V149

Genes (14): MELK, EDC3, KBTBD8, F13A1, PAM, NIN, SNUPN, VKORC1, INTS8, PCDH20, CIAO2A, SLC25A16, ALDH1A1, HLA-A
Column: mmc4.xlsx-Module_gene_list-V150

Genes (14): MAP1S, FCRL5, BTK, BAIAP2, TMEM131, SERPINA1, PLA2G4A, COMT, ACO1, ARID1A, CFAP298, MRGPRX3, CD14, VSTM1
Column: mmc4.xlsx-Module_gene_list-V151

Genes (14): GRIPAP1, DEPDC1, KCND2, MIB1, C14orf132, NUDT5, CLN8, MSN, GATD3, HDAC3, WDR33, IQGAP3, HK2, CEBPA
Column: mmc4.xlsx-Module_gene_list-V152

Genes (14): SLC44A5, ARFRP1, HIGD1A, ARAP3, NCAPD2, G6PC3, KCTD21, PPP1R2, KYNU, GPR132, SIRPB2, CARS1, PGAP2, COQ9
Column: mmc4.xlsx-Module_gene_list-V153

Genes (13): ITGB6, RABEPK, POLE2, CCDC117, RAD54B, RAB32, DIDO1, CCR1, ARHGEF11, JADE1, ITGB1, CSTB, CLN6
Column: mmc4.xlsx-Module_gene_list-V154

Genes (15): PNRC1, DDRGK1, BORA, PILRB, IER5L, DCTD, PELP1, RAB31, LPGAT1, USP38, FPR1, ABCD4, VAMP7, NLGN4Y, AS3MT
Column: mmc4.xlsx-Module_gene_list-V155

Genes (14): KNTC1, COPS6, PPP1R3F, BABAM2, RTN2, MFF, CEBPD, ODF2, PIK3CG, AGPAT2, ISYNA1, FCGR2B, RGL1, GPKOW
Column: mmc4.xlsx-Module_gene_list-V156

Genes (13): KCNMB3, IGHMBP2, PSMB6, SORT1, CHRM2, FAM216A, DTX2, SAP30BP, TRIM33, DLX2, CAMP, HSP90AB1, MSRB1
Column: mmc4.xlsx-Module_gene_list-V157

Genes (13): ELP6, MYH9, UBE2S, DNASE1, GNA13, TBL1XR1, GMFB, PTH2R, CCT6A, RNF7, RNF4, SIGLEC7, RGL4
Column: mmc4.xlsx-Module_gene_list-V158

Genes (13): KRI1, DDA1, KIR2DL1, WAS, SEMA4D, HEPH, SULF2, RBM15B, ARAP2, IRF2BPL, CFAP20, KIF20A, PRICKLE3
Column: mmc4.xlsx-Module_gene_list-V159

Genes (12): ZMPSTE24, CD24, ENY2, ST3GAL6, SUPT16H, AIF1, HDGFL3, ECH1, MFN2, MAPRE1, MYOF, TCFL5
Column: mmc4.xlsx-Module_gene_list-V160

Genes (13): CSK, KLF4, PDCD10, CIZ1, MCM2, CWF19L2, RAB10, C3orf38, ACTR1A, PCDH9, FCGR2C, BCL7A, EIF4G1
Column: mmc4.xlsx-Module_gene_list-V161

Genes (13): MBD6, IMPA1, OS9, MGA, FPR1, DDX19A, NCF2, COLGALT2, FUT4, RHBDD3, SENP3, MIS18BP1, ADGRB3
Column: mmc4.xlsx-Module_gene_list-V162

Genes (14): USP2, USP14, ERCC6L2, PTPRR, DPPA4, PADI2, RUNX1, ZSCAN21, MNDA, FNDC3A, WDR1, NCF1, RNF181, SH3KBP1
Column: mmc4.xlsx-Module_gene_list-V163

Genes (13): INSM1, EBF1, GCNT1, SUCLG2, KPTN, SMC2, PRKAR1A, FCGRT, SELE, NDUFS5, PSMC1, KLHL24, HPS4
Column: mmc4.xlsx-Module_gene_list-V164

Genes (13): FAM20C, NSD1, CALHM6, MGAT1, GSKIP, POLQ, SNRPB, ZAP70, RNF220, BTBD10, SS18L2, ALOX5, DHCR24
Column: mmc4.xlsx-Module_gene_list-V165

Genes (10): CLEC4D, RNF40, LIMD2, ERICH1, SET, SSH1, SCN1A, ANPEP, MKI67, TMUB2
Column: mmc4.xlsx-Module_gene_list-V166

Genes (10): NOP14, CUX1, HTR1E, PFKFB4, PDGFC, ASCC1, P3H4, PPP4R3B, SLC68A1, RFC5
Column: mmc4.xlsx-Module_gene_list-V167

Genes (11): ZNF467, MRPL48, RAD23B, ATOH8, DMKN, NDUFB2, RHBDD2, PTPRK, CSF1R, NRGN, ZNF581
Column: mmc4.xlsx-Module_gene_list-V168

Genes (11): AUH, PRKCD, MRPL34, TATDN1, SLC25A45, RHOG, HLA-DMA, MLF2, TUBG1, THAP1, TK1
Column: mmc4.xlsx-Module_gene_list-V169

Genes (9): TMPO, RBM4, MTOR, SLC39A3, PTBP2, EIF3H, RASSF2, FCGR2A, ACSS2
Column: mmc4.xlsx-Module_gene_list-V170

Genes (9): RCHY1, CYBB, MMP8, DHRS7B, C1orf50, THTPA, CHD7, RFC3, SAMM50
Column: mmc4.xlsx-Module_gene_list-V171

Genes (9): IGSF8, MMP9, GLTP, PADI2, PAGR1, PARP4, RPS6, KIF14, SEC61G
Column: mmc4.xlsx-Module_gene_list-V172

Genes (9): MRPL41, CPVL, CCR1, PRDX6, CCDC6, CDC123, TPM3, SAC3D1, HOXC6
Column: mmc4.xlsx-Module_gene_list-V173

Genes (9): HOXA9, THYN1, FKBP14, TRIAP1, DMXL2, RUMY1, TSC22D3, MIS18A, DIPK2A
Column: mmc4.xlsx-Module_gene_list-V174

Genes (9): SLC50A1, PTGS2, ENSA, AOAH, CD302, TAS2R3, AP3S2, ARPC5, BEX4
Column: mmc4.xlsx-Module_gene_list-V175

Genes (9): LHX6, ORAI2, FOXM1, ANKRD37, CD53, PAFAH2, MDP1, JAML, CHST15
Column: mmc4.xlsx-Module_gene_list-V176

Genes (8): ASTE1, FBXO5, FLII, EXOSC1, TOR4A, CFD, C19orf47, LIMK1
Column: mmc4.xlsx-Module_gene_list-V177

Genes (7): CLEC14A, ZNHIT3, IMPDH1, ZNF319, RAB22A, SLC11A1, FANCD2
Column: mmc4.xlsx-Module_gene_list-V178

Genes (7): ZNF615, ZWILCH, CPLX2, NME8, CLEC4A, CHMP2A, CPNE3
Column: mmc4.xlsx-Module_gene_list-V179

Genes (8): MTMR6, CCNQ, CRYM, GMNN, OTUD1, ZNF467, TENT5A, PSMB2
Column: mmc4.xlsx-Module_gene_list-V180

Genes (6): TYMP, BRIP1, PSD3, ACTB, NIT2, RRS1
Column: mmc4.xlsx-Module_gene_list-V181

Genes (6): INHBA, KLHL42, PCLAF, ATP6AP1, OSBP, SIGLEC9
Column: mmc4.xlsx-Module_gene_list-V182

Genes (7): LILRA6, COLGALT1, WDHD1, PRTN3, CDK2AP2, SIVA1, SP6
Column: mmc4.xlsx-Module_gene_list-V183

Genes (7): NDUFB8, NDC80, FCAR, CMTM6, OR2AG2, TGFBI, TDRD3
Column: mmc4.xlsx-Module_gene_list-V184

Genes (7): VPS13A, CDC6, BRCA2, DDX39A, PHKA2, LILRA5, N4BP1
Column: mmc4.xlsx-Module_gene_list-V185

Genes (7): CYB561A3, KRT17, MSL3, LILRA2, ACAD9, HAL, CDC7
Column: mmc4.xlsx-Module_gene_list-V186

Genes (7): SCPEP1, AGA, WDR5B, CD44, WDR7, LILRA3, LRRC4
Column: mmc4.xlsx-Module_gene_list-V187

Genes (7): CFP, MFAP3, CREB5, CLPP, FCER1G, ZCCHC12, COX20
Column: mmc4.xlsx-Module_gene_list-V188

Genes (7): SHISA2, EEF1D, AQP9, RABAC1, LILRA1, SPI1, UQCRC2
Column: mmc4.xlsx-Module_gene_list-V189

Genes (6): CYP1B1, RBM39, TMEM176A, GNL1, UBQLN2, DDX46
Column: mmc4.xlsx-Module_gene_list-V190

Genes (5): TTC39C, TMEM176B, RACGAP1, SNAPC3, UBE2W
Column: mmc4.xlsx-Module_gene_list-V191

Genes (6): ASPM, SMYD3, CTSS, TCF20, LACTB, NDUFA3
Column: mmc4.xlsx-Module_gene_list-V192

Genes (5): CXCL1, DSE, ITPR1, LCMT1, MTFR2
Column: mmc4.xlsx-Module_gene_list-V193

Genes (5): PSRC1, ERCC6L, ALDOA, SORBS2, TMEM245
Column: mmc4.xlsx-Module_gene_list-V194

Genes (5): MATR3, GALNT4, DDX1, CDT1, SMPDL3A
Column: mmc4.xlsx-Module_gene_list-V195

Genes (6): TIGD1, PEX1, CSF2RA, MLEC, CKS1B, ADCY9
Column: mmc4.xlsx-Module_gene_list-V196

Genes (5): RUNX2, FAT3, DARS1, TMEM50A, MCM4
Column: mmc4.xlsx-Module_gene_list-V197

Genes (5): MRPL54, BST1, THOC1, CD86, PIK3CB
Column: mmc4.xlsx-Module_gene_list-V198

Genes (6): PID1, KCMF1, PRIM1, INTS13, FKBP1A, GNPTAB
Column: mmc4.xlsx-Module_gene_list-V199

Genes (5): RANBP9, DESI2, MLLT10, CD3E, RAD51AP1
Column: mmc4.xlsx-Module_gene_list-V200

Genes (6): ZNF471, KLHL6, CD3G, S100A9, SMC3, CCDC66
Column: mmc4.xlsx-Module_gene_list-V201

Genes (6): UTP14C, SLC7A7, CSF2RB, ATP1A1, CTSV, ATP6V1C1
Column: mmc4.xlsx-Module_gene_list-V202

Genes (5): GGH, DOCK5, DDX31, ATP6V1B2, GNA11
Column: mmc4.xlsx-Module_gene_list-V204

Genes (5): LARGE1, FANCI, CAMSAP1, MDH2, TXN
Column: mmc4.xlsx-Module_gene_list-V205

Genes (6): SELENOT, MRPL43, FAIM, TSHR, PMPCA, E2F7
Column: mmc4.xlsx-Module_gene_list-V206

Genes (6): ICOSLG, EPB41L3, GPRASP1, HTATSF1, POLR1H, HCLS1
Column: mmc4.xlsx-Module_gene_list-V207

Genes (5): GOSR2, PRRT1, MTMR11, TUBA1A, QPCT
Column: mmc4.xlsx-Module_gene_list-V208

Genes (6): ZSCAN2, NFE2, GTF2H5, DBT, CKS2, USP9X
Column: mmc4.xlsx-Module_gene_list-V210

Genes (6): TPP2, LAMTOR3, CUL1, CHST11, WDR76, PAX5
Column: mmc4.xlsx-Module_gene_list-V211

Genes (6): CR1, RAP1GDS1, PRR13, NUDT21, NOX1, HMMR
Column: mmc4.xlsx-Module_gene_list-V213

Genes (6): PROK2, RXRA, PLD2, TBK1, RNPS1, WDR6
Column: mmc4.xlsx-Module_gene_list-V214

Genes (6): FNTA, TSLP, CCDC34, PPP2R5A, MRFAP1L1, PEX5L
Column: mmc4.xlsx-Module_gene_list-V215

Genes (6): TMEM97, PRTFDC1, SUN2, ASGR1, IRS4, KIFAP3
Column: mmc4.xlsx-Module_gene_list-V216

Genes (5): METTL13, KIRREL2, HNRNPA0, ZDHHC3, ASGR2
Column: mmc4.xlsx-Module_gene_list-V217

Genes (5): SH2D1A, RTN4, MED19, EEF2, LMNB1
Column: mmc4.xlsx-Module_gene_list-V218

Genes (5): CD177, LPCAT3, MLH1, KIF11, ZMYM4
Column: mmc4.xlsx-Module_gene_list-V219

Genes (6): SSX4, CD7, MON1B, CCDC32, CCDC14, FES
Column: mmc4.xlsx-Module_gene_list-V220

Genes (5): HDDC3, DNPH1, PTTG1, CD2, YIPF4
Column: mmc4.xlsx-Module_gene_list-V221

Genes (6): ARIH1, OLFM4, NR5A1, TRRAP, LARP1, LGALS2
Column: mmc4.xlsx-Module_gene_list-V222

Genes (6): PADI4, RAB1A, PFDN1, CCR9, FKBP2, ELAC2
Column: mmc4.xlsx-Module_gene_list-V223

Paper: PMC11381778 (part 5 of 6)
